Gene lists read by software from the paper's tables and supplementary files (Rummagene). Names were converted to human gene symbols, whatever the organism studied; row order is not kept.

Genes (10): CD33 CD38 CD7 CD70 CD96 CLEC12A FLT3 HAVCR2 IL3RA KLRK1
Column: v1.xml-Table_4-Target_antigen

Paper: PMC13093142
